Paper: PMC10347763
Source: Rummagene, which extracts columns of genes from supplementary tables. Genes are given as human symbols even where the study used another organism, and not in the table's order.

Column: 41232_2023_284_MOESM1_ESM.pdf-1-Antibody
Caption: For human liver tissue analyses, human liver explants were obtained from **1**  Additional file 1: Supplementary methods. Supplementary Fig S1. The mRNA expression of liver bile acid synthesis enzymes after TAA administration and COX-2 knockout; Supplementary Fig S2. Liver metabolomic changes between the control group and TAA-induced chronic liver injury group. Supplementary Fig S3. OPN and TNFα induced HCT and upregulation of the β-catenin pathway in AML-12 cells. Supplementary Fig S4. Inhibition of COX-2 and the β-catenin signaling pathway ameliorated TNFα-induced HCT; Supplementary Fig. S5. Prediction of potential targets of TCF4 using the JASPAR database. Supplementary Table S1. Clinical characteristics of patients with liver cirrhosis and normal controls. Supplementary Table S2. Antibodies used in this study. Supplementary Table S3. qPCR primers
Genes (8): ABCB11, ALB, GAPDH, KRT19, PTGS2, SOX9, TGFBR1, TJP1
